Paper: PMC3398994
Source: Rummagene, which extracts columns of genes from supplementary tables. Genes are given as human symbols even where the study used another organism, and not in the table's order.

Column: epi-7-667.nxml--Gene
Caption: Percent change in lung function associated* with an interquartile range decrease in gene-specific DNA methylation (percentage of 5-methylcytosine), in 756 men participating to the Normative Aging Study, Boston, 1999-2006%CRATF3GCRICAMIFNgIL6iNOSOGG1TLR2
Genes (6): NR3C1, OGG1, IL6, TLR2, F3, CRAT
